Paper: PMC9934674
Source: Rummagene, which extracts columns of genes from supplementary tables. Genes are given as human symbols even where the study used another organism, and not in the table's order.

Column: media-11.xlsx-Gene_KO_Guides_and_Primers-Gene_Target
Caption: from edited and control cells using 10 μM primers specific to each targeted locus (**Table S5**)
Genes (20): MX2, CCR5, IFI16, IRF9, CCDC92, TRIM5, APOBEC3A, IFITM2, HM13, CMPK2, PHF11, UBE2L6, BCL2L14, CXCR4, IFI27, IGFBP2, IFITM1, LAP3, CD19, SP110

Column: media-8.xlsx-CD4-ISG_Library_Genes-Gene
Caption: guides as controls. The final “CD4-ISG” library targets 555 ISGs represented across 4,579 guides (**Table S2**)
Genes (534): B3GALT4, STAT2, REG1A, TRIM22, STIMATE, SLC38A5, PDGFRA, GZMB, COL6A3, DYNLT1, MT1G, SETBP1, TMEM139, DUSP2, PARS2, UPK1A, ZCCHC2, SPR, APOBEC3A, IFI44L, NR5A1, CA9, SERPING1, CD72, NCKAP1, ELOVL7, BCL6, FCHSD2, TYRO3, CCDC92, NOTCH1, FHL3, NT5C3A, GIMAP5, HSPA5, BST2, KSR1, PDE6H, SLC37A1, ALDH2, MCOLN3, FGFBP2, HCAR1, PTPRK, ZNF334, CCR5, LPAR3, SLC12A8, WDFY4, ARRDC4, ARID5A, ETV7, IFNLR1, ENC1, CTSS, TMPRSS13, CYRIA, HDX, PLEK2, NHLRC4, TMEM229B, NKD1, STAT1, WARS1, PARD3, GIN1, APLP1, XAF1, CHST12, CIB2, TTC21A, SPAG6, NTNG2, P4HA2, FOSL1, AFAP1, TMEM244, CISH, CNP, FAM241A, TRIM56, SIDT1, BATF, NCOA3, RSAD2, HERC5, SCML4, DRC4, IFI27, UNC93B1, PARP9, ZBP1, CREBRF, CPEB2, SLC27A2, IFIH1, GAPDHS, SFTPA2, CTSL, CATSPERG, GNB4, IFNG, TTC39B, MAN1A1, LAG3, KDM7A, IFITM2, RBMS2, SPATS2L, ARHGAP8, ITGA1, GCNT1, NEXN, TBX21, TMEM255A, H1-0, SDK2, SLFN12, CXCL10, TDRD7, TENT4A, TMTC1, KIR2DL1, ETV5, TGIF1, SEPTIN4, ZNFX1, ZFYVE26, ARL5B, CD68, PSIP1, CD2AP, EGFL6, MYOF, ZNF239, SLC18B1, EHD4, METRNL, RASGEF1B, APOL2, LYN, PI4K2B, PRKAG2, RBM11, CLIC3, CRISPLD1, SLC7A11, ITPRIPL2, ZNF25, ARG1, TBKBP1, PARP14, GMPR, DAPK1, SPTLC3, FGF11, PML, ZNF391, CCL3, SLAMF8, CRACDL, ZNF221, OPRM1, CERCAM, NAPSA, NUB1, GSDMA, LRRC3, TAPBP, IFIT1, CCL25, ZNF620, ERO1B, CHI3L2, TRAFD1, LRRC32, RAB31, VSIG10L, MYO7B, RHBDF2, PRICKLE1, CHAC1, KIAA1217, HOMER1, ABCA1, ITGA3, HELB, IFI16, CLIC5, IZUMO4, GGCX, MYH3, LGALS9, XCL1, FRMD3, EPC2, CDK17, ISG15, CCNY, XKR9, L3MBTL3, EGR3, DHX58, IRS1, BMF, BCL2L14, ZC3H12D, EGR1, TMEM119, GADD45B, ANK3, SLC30A1, ZBED2, SOBP, LHFPL6, LRATD2, ZNF485, SLC6A9, DAPK2, IRF7, ATF3, CTSO, CTTN, ALDOC, TMEM150A, TTC28, TMEM62, GPC3, PGAP1, SYNGR2, ATP10A, HEG1, NEURL3, DDX60L, IGF2, IFITM1, CCR1, RIGI, CMPK2, AMOTL2, BMPR2, SPG21, SPSB1, TRIM6, MYD88, ANKIB1, KCTD14, TRANK1, LAP3, RAB39A, TNFSF10, IGFBP2, HM13, SAMD9L, SCO2, EGR2, TRIM34, SKIL, DAPP1, RTP4, IFI35, PROCR, TRIB1, CFB, SLC15A3, LY6E, OSBPL10, PPM1K, IFNAR1, NABP1, ZC3HAV1, ZKSCAN7, PPP1R1A, SCML1, PPP1R3B, PPFIA4, MLKL, PLPP2, IRF9, IFI44, CDH1, CARMIL1, CXCR4, KIAA0513, EGR4, APOD, RBM45, IFIT2, SP110, LZTS3, USP18, BAG1, RAB3GAP1, UBE2L6, LPCAT2, ENDOD1, ZBTB43, SSTR3, ZNF582, PROS1, ZNF132, PHF11, CIMAP1B, FAM110A, MTCL3, KLHDC7B, CLMN, H2BC5, PARP10, GOLM1, DDX60, GZMH, IL33R, CD8A, TRIM25, DTX3L, NNAT, FASLG, ZNF223, SNX9, NR4A2, COX5A, GCNT2, TLR3, CCDC71L, SPHK1, TNFSF13B, TMEM266, JUN, GIMAP8, HRH1, NECTIN3, KLHL34, RBMS3, HIVEP2, PSME1, HELZ2, TYMP, IL15RA, MRGPRX2, TLR5, IL21, IRF4, CMTR1, IGF1, G0S2, AGRN, TENT5A, ART3, STAC3, DOP1A, MAP3K8, FAM53A, OAS3, PODXL, RNF144B, CD38, LGALS3BP, ASS1, SOCS3, IFIT5, CHMP5, SLC35A2, SCARB2, ATXN3, B2M, CD4, TNK2, MYL10, TRIM21, CHRNA6, ARHGAP33, IFIT3, MT3, SPP1, CYP2J2, COXFA4L2, PFKFB3, WDR86, IL1RN, MYH7, CDKL1, TSHZ2, SBNO2, MDK, PARP12, IL23R, ASIP, HMOX1, OAS2, NFKB1, APOL1, OTOF, ZNF285, SAMD4A, TMT1A, IFITM10, TTC38, EPSTI1, XRN1, RBCK1, GLT1D1, CCNA1, GSN, IFITM3, ARFGEF3, SYP, H4C8, PDCD1, MX1, SAT1, SEMA7A, CCDC146, BBS5, ZNF597, CHSY3, RGS1, NCOA7, P2RX5, PCGF5, PLEKHA4, RASGRP3, IL10, EPB41L3, BMP2K, PLEKHN1, ECE1, SP140L, HIRA, EMP1, ATP9A, CNDP2, IGFBP3, SWT1, EXOC6, IL18R1, OAS1, IKZF2, MT1F, RHOU, GADD45G, CAPN3, F2RL1, AMPH, FCRL3, HERC6, SAMD9, ZNF768, FRMD4B, C3AR1, ANGPTL6, LIF, TRIM5, MT2A, ADM2, PRR3, ANXA3, NMI, SERPINI1, MX2, CDH23, IL18RAP, TIMD4, FLT1, TLR7, TPST1, NLRC5, TGM1, RUFY4, ISG20, IL12RB2, CRIP2, MCUB, NAPA, IL9R, PLSCR1, SERINC2, GBP7, ECHDC3, RAVER2, PTK2, FILIP1L, ADAR, PLAT, OSM, TADA2B, RNF213, SIGLEC1, IPCEF1, KIAA1671, CYP1B1, EBI3, EIF2AK2, TCN2, NR4A3, GBP4, NT5DC3, SRD5A1, ATP6V0A4, APOL6, N4BP1, TANC2, FOS, ZNF578, TGM2, HSPA1B, PDE1B, CD274, IFI6, NR4A1, KIAA0040, CASP1, MT1E, SLFN5, HSH2D, OASL, PRR5, RTCB, ENPP2, MAT2A, TAFA2, DGAT2, FBXO6, MOV10, RGS16, FOXB1, RBM43, GPD2, PNPT1, WHRN, LAMP3, SUSD4, SP100, INAVA

Column: media-8.xlsx-CD4-ISG_sgRNA_Library-Gene
Caption: guides as controls. The final “CD4-ISG” library targets 555 ISGs represented across 4,579 guides (**Table S2**)
Genes (533): CISH, NT5C3A, IFI6, ASIP, IFITM3, CCDC146, OPRM1, ETV7, PNPT1, TDRD7, CRACDL, LYN, RASGRP3, CHRNA6, FGF11, PLEKHN1, IFITM1, BMF, PDGFRA, ZFYVE26, NAPSA, RGS16, HRH1, RBMS3, SAMD9L, IGFBP3, IFIH1, C3AR1, TMEM119, LGALS3BP, ZBED2, EGR2, HERC5, OAS2, BCL6, CYP1B1, UPK1A, CA9, GOLM1, TAFA2, RNF213, ZNF223, PARD3, LPAR3, P4HA2, ATF3, NNAT, IFNG, NFKB1, TTC38, TMEM266, TGM1, H1-0, GBP4, CIMAP1B, TMEM244, STIMATE, TTC21A, IL21, ECE1, SSTR3, FOS, PSME1, MRGPRX2, TGIF1, PTPRK, VSIG10L, ANXA3, KIAA1217, SAT1, NABP1, IFI16, ATXN3, PFKFB3, RUFY4, CD68, CNP, CCDC71L, SIDT1, USP18, IFI44, HMOX1, PGAP1, STAT2, EMP1, CD2AP, TMEM150A, CHMP5, FAM241A, CDH1, LAMP3, PLAT, IZUMO4, ITGA1, EIF2AK2, L3MBTL3, NR4A1, PARS2, HM13, XRN1, SBNO2, CREBRF, ZBTB43, SPATS2L, CRISPLD1, ALDH2, PARP14, SNX9, MT3, OAS1, TNK2, TRAFD1, HIVEP2, STAT1, MLKL, DGAT2, STAC3, ATP10A, PLSCR1, IL15RA, WHRN, RAB3GAP1, ART3, RHBDF2, PLPP2, RAB31, ARG1, RBM43, DTX3L, SYNGR2, IRF7, IL23R, SPR, IFITM10, PPP1R1A, MX2, PTK2, LRRC32, CHAC1, ITGA3, CD38, BMPR2, CTSO, METRNL, CFB, MT1E, SLC35A2, BBS5, PDE1B, ZCCHC2, COXFA4L2, EGR1, CTSL, TBX21, KDM7A, CCL25, CARMIL1, TMEM255A, MYD88, IFIT2, RTCB, FBXO6, TRIM5, IL12RB2, ZNF239, IL9R, TLR7, PLEK2, FRMD4B, MAT2A, NMI, MT1G, CDH23, AFAP1, ANGPTL6, NT5DC3, IFNLR1, TRIB1, IGF2, RBM45, ZBP1, RBM11, SLC37A1, IFITM2, SLC30A1, NEXN, GLT1D1, ISG15, PRR5, LGALS9, TPST1, CPEB2, ANKIB1, IL33R, CIB2, GCNT2, GIMAP5, SLC15A3, GAPDHS, ZNF132, IFIT1, HERC6, SLFN5, GSN, OASL, IGFBP2, DAPK2, IL10, FILIP1L, LIF, GCNT1, ZKSCAN7, SOBP, ZNF391, MTCL3, NTNG2, TRIM21, TTC39B, FHL3, IRF9, TNFSF13B, GADD45G, TYRO3, MCUB, GNB4, ZNF221, MOV10, ENDOD1, CRIP2, DYNLT1, CD72, ZNF485, RBCK1, MAP3K8, SERINC2, PI4K2B, MAN1A1, EPSTI1, F2RL1, APOBEC3A, CDKL1, NOTCH1, SLFN12, ZNF578, TMEM62, HELB, EBI3, PDCD1, FRMD3, PML, SP110, NUB1, HSH2D, CYP2J2, MYH7, CMPK2, SFTPA2, SLC27A2, SPTLC3, BAG1, CTTN, IFI35, NECTIN3, IRF4, SIGLEC1, CCNA1, KCTD14, GSDMA, TRIM6, NKD1, KIAA1671, DHX58, ECHDC3, IFI44L, TLR5, APOL1, RASGEF1B, SLC7A11, ZNF582, EHD4, HELZ2, ZC3HAV1, ISG20, GPD2, CNDP2, ENC1, SERPING1, MT2A, EGR3, WDR86, TRIM22, PROCR, ARFGEF3, XKR9, PRR3, CCNY, APOL6, RGS1, JUN, SCO2, TRANK1, CMTR1, IRS1, HDX, RBMS2, HCAR1, PRICKLE1, ZC3H12D, FASLG, ETV5, TMPRSS13, ZNF285, AMOTL2, OAS3, G0S2, B3GALT4, TBKBP1, BCL2L14, SEMA7A, B2M, SLC38A5, RSAD2, KLHDC7B, IGF1, PODXL, CLIC3, UNC93B1, SAMD9, ZNF25, AMPH, NHLRC4, ITPRIPL2, MX1, NCOA7, DUSP2, MYL10, IKZF2, EGR4, TADA2B, TRIM34, PPFIA4, RAB39A, IPCEF1, ZNFX1, NEURL3, ADAR, P2RX5, FCHSD2, TMEM139, GIN1, IFI27, IL18RAP, ATP6V0A4, SETBP1, TAPBP, ABCA1, CERCAM, ARRDC4, NCOA3, TENT5A, ARL5B, MYH3, SP140L, TNFSF10, CCR5, RAVER2, CHI3L2, LRRC3, ZNF768, SPSB1, IL18R1, GGCX, SUSD4, ADM2, XAF1, SPP1, INAVA, SKIL, FAM53A, ZNF597, COL6A3, LY6E, FOSL1, NR5A1, DAPP1, GBP7, GADD45B, KIAA0513, APOD, SAMD4A, RTP4, PSIP1, KIR2DL1, DAPK1, NCKAP1, TRIM56, REG1A, TRIM25, PPM1K, ERO1B, FLT1, ZNF620, MYOF, HSPA1B, SCARB2, SDK2, OSM, ANK3, ARID5A, IFNAR1, SERPINI1, MYO7B, MCOLN3, CASP1, COX5A, PPP1R3B, SOCS3, DDX60, CTSS, CXCL10, SLC18B1, PARP9, TTC28, CLIC5, ZNF334, SPG21, MDK, H2BC5, MT1F, ELOVL7, KIAA0040, SPAG6, HOMER1, CD274, GMPR, HSPA5, PROS1, TCN2, TANC2, SYP, OTOF, GZMB, TMEM229B, LRATD2, NR4A3, UBE2L6, ARHGAP8, TGM2, EXOC6, SRD5A1, TENT4A, KSR1, SCML1, LAG3, CXCR4, PDE6H, APOL2, SLC6A9, PLEKHA4, KLHL34, WDFY4, FOXB1, AGRN, RIGI, PARP12, NAPA, CDK17, HEG1, DOP1A, SLC12A8, GZMH, OSBPL10, IFIT5, BMP2K, PHF11, ARHGAP33, CATSPERG, ALDOC, CCDC92, CD4, NLRC5, SCML4, SLAMF8, ATP9A, CD8A, CLMN, DDX60L, ASS1, APLP1, EPC2, CCL3, CYRIA, GIMAP8, TIMD4, IL1RN, GPC3, LAP3, BST2, SWT1, EPB41L3, LHFPL6, PARP10, TMTC1, TMT1A, RHOU, CCR1, IFIT3, BATF, DRC4, PCGF5, FGFBP2, CAPN3, TSHZ2, NR4A2, LZTS3, TYMP, N4BP1, WARS1, FAM110A, H4C8, TLR3, CHSY3, EGFL6, CHST12, FCRL3, ENPP2, HIRA, PRKAG2, SP100, RNF144B, LPCAT2, XCL1, SPHK1

Column: media-10.xlsx-Table_S4-Unnamed_1
Caption: likely to arise as donor-specific artifacts. Therefore, from the list of 56 top-scoring genes (**Table S4**)
Genes (54): GOLM1, HM13, IGF1, IFITM1, CCDC92, IRF4, EBI3, SP110, ELOVL7, OASL, TRIM25, IFITM2, TMEM244, TLR7, ZNF221, UBE2L6, L3MBTL3, PDCD1, TAPBP, TPST1, NR4A2, BST2, PLAT, LAP3, HEG1, DRC4, DGAT2, ZNF285, PHF11, BMF, KCTD14, SOCS3, XCL1, SEPTIN4, BATF, ZNF485, MYH7, NLRC5, CD38, SAMD4A, B2M, CLIC5, PODXL, IL15RA, IL18RAP, MYOF, TMEM255A, NR4A3, CD274, IFITM10, SEMA7A, WDFY4, ZKSCAN7, IGFBP2
